Paper: PMC8461084
Source: Rummagene, which extracts columns of genes from supplementary tables. Genes are given as human symbols even where the study used another organism, and not in the table's order.

Column: main.nxml--CCC
Caption: expression, trafficking, activity, and oligomer/cluster formation in lipid rafts [33., 34., 35., 36., 37.] (**Table 2**)  Amino acid residues involved in post-translational modifications (PTMs)NCCN404, N424NKCC1Shark: T184, T189, T202, (h: T212, T217, T230), shark: T175, T179, T184 (h: T203, T207, T212)NKCC2KCC1N312, N361KCC2T6, S25, S26, S31, T34, Y903, T906, S913, T929, S937, S940, S988, T999, T1007, S1022, S1025, S1026, T1029, T1048, Y1087KCC3S45E/T940E/T997E, S45A/T940V/T997VKCC4N312, N331, N344, N360
Genes (7): SLC12A1, SLC12A2, SLC12A3, SLC12A4, SLC12A5, SLC12A6, SLC12A7
